Paper: PMC7982650 (part 5 of 45)
Source: Rummagene, which extracts columns of genes from supplementary tables. Genes are given as human symbols even where the study used another organism, and not in the table's order.

Column: Data_Sheet_2.xlsx-Table_S4-Unnamed_7
Caption: (Ishigaki et al., 2020). The details of the two GWAS data are provided in **Supplementary Table 1**  Click here for additional data file
Genes (2015): AAK1, ABCB1, ABCE1, ABHD17A, ABHD17B, ABI1, ABI3, ABRACL, ABT1, ACAP1, ACOT7, ACSS1, ACTB, ACTG1, ACTR1A, ACTR1B, ACTR3, ACTR8, ADA, ADAM19, ADAM8, ADAMTS6, ADAT2, ADCY7, ADGRE5, ADGRG1, ADGRG5, ADSS2, AEN, AFAP1L2, AGAP2, AGK, AHI1, AHSA1, AIM2, AIP, AKAP13, AKAP5, AKIRIN1, AKIRIN2, AKNA, ALDOA, ALKBH5, ALOX5AP, AMD1, AMZ2, ANAPC16, ANAPC4, ANAPC5, ANKHD1, ANKRD11, ANKRD12, ANKRD13D, ANKRD35, ANKRD36, ANKRD36B, ANKRD36C, ANKRD37, ANKRD44, ANKS1B, ANKZF1, ANLN, ANO9, ANP32A, ANP32E, ANXA1, ANXA11, ANXA2R, ANXA5, ANXA6, AP1G2, AP3M2, AP4B1, APBA2, APBB1, APBB1IP, API5, APOBEC3C, APOBEC3D, APOBEC3F, APOBEC3G, APOBEC3H, ARAP2, ARF6, ARGLU1, ARHGAP11A, ARHGAP11B, ARHGAP15, ARHGAP25, ARHGAP30, ARHGAP45, ARHGAP9, ARHGDIA, ARHGDIB, ARHGEF1, ARHGEF3, ARHGEF39, ARID4A, ARID4B, ARID5A, ARID5B, ARIH1, ARL3, ARL4C, ARL6IP1, ARL6IP5, ARL6IP6, ARMC8, ARMH1, ARPC1B, ARPC2, ARPC3, ARPC4, ARPC5, ARPP19, ARRB2, ASB2, ASF1A, ASF1B, ASH2L, ASPM, ASTE1, ASXL2, ATAD5, ATF7IP, ATG16L1, ATG2A, ATG4D, ATP11B, ATP1A3, ATP1B3, ATP2A3, ATP5MC2, ATP5MG, ATP8A1, ATP8B2, ATXN1, ATXN7, AURKA, AURKB, B2M, B3GNT2, B4GALT4, B9D2, BACC1, BACH2, BAK1, BARD1, BARX2, BATF, BAX, BAZ1A, BAZ1B, BAZ2A, BBLN, BCAS2, BCAS4, BCL11B, BCL2, BCL2L11, BCL2L12, BCL7B, BCL7C, BCLAF1, BICDL1, BIK, BIN1, BIN2, BIRC3, BIRC5, BLM, BLMH, BMAL1, BORA, BORCS5, BORCS6, BPGM, BRCA1, BRCA2, BRD2, BRD9, BRMS1L, BTBD10, BTG1, BTG2, BTG3, BTLA, BTN2A1, BTN3A1, BTN3A2, BTN3A3, BUB1, BUB1B, BUB3, BUD13, BZW1, BZW2, C11orf21, C11orf58, C12orf57, C12orf75, C16orf54, C1QBP, C1orf52, C1orf56, C21orf58, C21orf91, C4orf46, C9orf78, CABIN1, CACYBP, CALM1, CALM2, CALM3, CAMK4, CAP1, CAPN1, CAPZA1, CAPZB, CARD11, CARD16, CARD8, CARS1, CASP1, CASP2, CASP3, CASP4, CASP8, CASS4, CASZ1, CBFB, CBLB, CBX5, CBX6, CBX7, CCAR2, CCDC12, CCDC134, CCDC141, CCDC157, CCDC167, CCDC174, CCDC186, CCDC28A, CCDC69, CCDC88B, CCDC88C, CCL23, CCL4, CCL4L2, CCL5, CCNA2, CCNB1, CCNB2, CCND2, CCND3, CCNDBP1, CCNE2, CCNF, CCNG1, CCNH, CCNI, CCNK, CCNL1, CCP110, CCR5, CCSER2, CCT4, CCT6A, CCT7, CD101, CD160, CD2, CD200, CD200R1, CD226, CD244, CD247, CD27, CD28, CD2BP2, CD37, CD38, CD3D, CD3E, CD3G, CD44, CD47, CD48, CD5, CD52, CD53, CD58, CD6, CD69, CD7, CD70, CD79B, CD82, CD84, CD8A, CD8B, CD96, CDC123, CDC20, CDC25B, CDC25C, CDC26, CDC40, CDC42, CDC42SE1, CDC42SE2, CDC45, CDC7, CDC73, CDCA2, CDCA3, CDCA4, CDCA5, CDCA7, CDCA8, CDK1, CDK11A, CDK13, CDK2, CDK6, CDKN1B, CDKN2C, CDKN2D, CDKN3, CDR2, CDT1, CEACAM21, CEBPZ, CELF2, CEMIP2, CENPA, CENPC, CENPE, CENPF, CENPH, CENPK, CENPL, CENPM, CENPO, CENPU, CENPW, CEP120, CEP128, CEP152, CEP55, CEP57, CEP78, CEP85L, CERS5, CFL1, CFLAR, CGAS, CGGBP1, CHAC2, CHAF1A, CHCHD2, CHD1, CHD2, CHD3, CHD8, CHEK1, CHI3L2, CHIC2, CHMP7, CHN1, CHORDC1, CHST11, CHST12, CIB1, CIP2A, CIRBP, CIRSR, CIT, CKAP2, CKAP2L, CKAP5, CKLF, CKS1B, CKS2, CLDND1, CLEC2B, CLEC2D, CLIC1, CLIC3, CLIC5, CLK1, CLK4, CLNS1A, CLP1, CLPP, CLSPN, CMC1, CMC2, CMTM3, CMTM7, CNBD2, CNN2, CNOT6L, CNOT8, CNOT9, CNTRL, CNTROB, COA1, COMMD6, COPS2, COPS8, COQ10B, CORO1A, COTL1, COX19, CPAP, CPNE1, CPNE7, CRACR2A, CREM, CRIP1, CRLF3, CRNKL1, CRTAM, CRY1, CSK, CSNK1A1, CSNK1D, CSRNP1, CST7, CTCF, CTDNEP1, CTDSP1, CTLA4, CTSW, CWF19L2, CXCL13, CXCR4, CXCR6, CYCS, CYFIP2, CYLD, CYP20A1, CYRIB, CYTH1, CYTH4, CYTIP, DAGLB, DAXX, DAZAP1, DBF4, DCAF11, DCAF16, DCAF7, DCK, DCP1A, DCP2, DCTN1, DCTN2, DCTN3, DCTN5, DCTN6, DDB2, DDIT4, DDX11, DDX17, DDX19B, DDX24, DDX27, DDX39A, DDX5, DDX6, DEDD2, DEF6, DENND1C, DENND2D, DEPDC1, DEPDC1B, DGKA, DGKZ, DHX36, DIAPH1, DIAPH3, DIP2A, DIS3, DLGAP5, DMC1, DNAJA1, DNAJB1, DNAJB14, DNAJB6, DNAJC7, DNAJC8, DNAJC9, DNASE1, DNM1L, DNMT1, DNTTIP2, DOCK10, DOCK2, DOCK8, DOK2, DOK5, DR1, DRC2, DSCC1, DTD1, DTHD1, DTL, DTYMK, DUSP10, DUSP11, DUSP16, DUSP2, DUSP4, DUSP5, DUT, DYNC1H1, DYNLL1, DZIP3, E2F4, E2F8, ECT2, EDARADD, EDRF1, EED, EEF1B2, EEF1D, EEF1E1, EEF2, EHD1, EID1, EIF3A, EIF3D, EIF3G, EIF3J, EIF3M, EIF4A2, EIF4A3, EIF4H, EIF5, EIF5A, EIPR1, ELAPOR1, ELAVL1, ELF1, ELOVL4, ELOVL5, ELP6, EMB, EML3, EML4, EMP3, ENC1, ENSA, ENTPD4, EOMES, EP400, EPB41, EPB42, EPS15L1, ERAP2, ERH, ERV3-1, ESCO2, ESS2, ESYT1, ETF1, ETNK1, ETS1, ETV1, EVI2A, EVI2B, EVL, EWSR1, EXO1, EXOC7, EXOG, EXOSC1, EXOSC8, EXOSC9, EZH2, EZR, F2R, FABP5, FAM110A, FAM111A, FAM111B, FAM133B, FAM177A1, FAM217B, FAM3C, FAM76B, FAM78A, FANCA, FANCD2, FANCE, FANCG, FANCI, FAR1, FARS2, FAS, FASLG, FAU, FBXO10, FBXO33, FBXO34, FBXO5, FBXO7, FBXW2, FCHO1, FCHSD1, FCMR, FCRL3, FCRL6, FEN1, FERMT3, FGD3, FGFBP2, FGFR1, FGFR1OP2, FIBP, FIRRM, FKBP1A, FKBP4, FLI1, FLT3LG, FMNL1, FNBP1, FNBP4, FNDC9, FOSL2, FOXM1, FRG1, FSD1, FUBP1, FUS, FUT8, FXYD5, FYB1, FYN, G3BP1, G3BP2, GABARAPL1, GABPB1, GALM, GALNT10, GALNT3, GAN, GAR1, GATA3, GBP2, GBP5, GCC2, GCH1, GCSAM, GDAP1, GDF11, GEM, GFI1, GFOD1, GGA2, GGA3, GHRL, GIMAP1, GIMAP2, GIMAP4, GIMAP7, GINS1, GINS2, GINS4, GIT2, GLCCI1, GLIPR1, GLIPR2, GLMN, GLOD4, GLS, GMEB2, GMFG, GMIP, GMNN, GMPS, GNAI3, GNAO1, GNG2, GNG4, GNGT2, GNL2, GNL3, GNLY, GOLGA4, GOLGB1, GPATCH8, GPBP1, GPN1, GPR132, GPR171, GPR18, GPR65, GPRIN3, GPSM2, GPSM3, GPX7, GRAP2, GRK6, GSPT1, GSTP1, GTF2B, GTF3C1, GTPBP1, GTPBP4, GTPBP8, GTSE1, GXYLT1, GYG1, GYPC, GZMA, GZMB, GZMH, GZMK, GZMM, H1-3, H1-4, H1-5, H2AC20, H2AC25, H2AX, H2AZ1, H2AZ2, H2BC15, H2BC9, H3-3B, H3-5, H4C3, HACD4, HAPLN3, HARS1, HAT1, HAUS1, HAUS3, HAVCR2, HBS1L, HCLS1, HCST, HDAC1, HECA, HELB, HELLS, HENMT1, HERC4, HERPUD2, HIRIP3, HIVEP3, HJURP, HK1, HLA-A, HLA-B, HLA-C, HLA-E, HLA-F, HMGA1, HMGB1, HMGB2, HMGN1, HMGN2, HMGN3, HMGN4, HMGXB4, HMMR, HMSD, HNRNPA0, HNRNPA1, HNRNPA1L2, HNRNPA2B1, HNRNPA3, HNRNPC, HNRNPD, HNRNPDL, HNRNPF, HNRNPH3, HNRNPK, HNRNPL, HNRNPLL, HNRNPR, HNRNPU, HNRNPUL1, HOPX, HP1BP3, HROB, HSH2D, HSP90AA1, HSP90AB1, HSPA4, HSPA8, HSPD1, HSPE1, HSPH1, ICAM3, ICOS, ID2, IDH3A, IER2, IFI16, IFI27L2, IFITM1, IFITM2, IFNG, IFRD1, IK, IKBKE, IKZF1, IKZF2, IKZF3, IKZF5, IL10RA, IL12RB1, IL16, IL18R1, IL18RAP, IL21R, IL27RA, IL2RB, IL32, IL4R, IL7R, ILF3, ILKAP, IMMT, INCENP, INPP4B, INPP5D, INTS10, INTS11, IP6K1, IPCEF1, IPO9, IPPK, IQGAP1, IRAG2, IRF1, IRF3, IRF4, IRF9, ISG15, ISG20, IST1, ISY1, ITGA4, ITGAE, ITGAL, ITGB1BP1, ITGB2, ITGB3BP, ITGB7, ITK, ITM2C, ITPKB, ITPR3, ITPRIP, ITPRIPL1, JAK1, JAK3, JAKMIP1, JAKMIP2, JAML, JMJD6, JOSD1, JPT1, JUNB, KANSL2, KAT6B, KATNAL1, KATNB1, KBTBD2, KCNA3, KCNAB2, KCNK5, KCNQ5, KDM2A, KDM2B, KDM5A, KHDC1, KIAA0586, KIF11, KIF13B, KIF14, KIF15, KIF18A, KIF20A, KIF20B, KIF21B, KIF22, KIF23, KIF2A, KIF2C, KIF3A, KIF5B, KIFC1, KIR2DL4, KIR3DL2, KLF13, KLHDC4, KLHL28, KLRB1, KLRC1, KLRC2, KLRC4, KLRD1, KLRF1, KLRG1, KLRK1, KMT2A, KMT2E, KMT5C, KNSTRN, KPNA2, KPNB1, KRR1, KRT86, LAG3, LAIR2, LANCL2, LAPTM5, LARP7, LASP1NB, LAT, LAT2, LAX1, LAYN, LBH, LBR, LCK, LCP1, LDHB, LDLRAD4, LEF1, LEPROTL1, LETM2, LIG1, LIMD2, LIMK1, LITAF, LMNB1, LMNB2, LMOD3, LPAR2, LPCAT4, LPIN1, LPXN, LRBA, LRCH4, LRP10, LRP2BP, LRR1, LRRC8C, LRRFIP1, LRRN3, LSM14A, LSM2, LSM5, LSM8, LSP1, LTA, LTB, LUC7L, LUZP1, LY6E, LY6G5C, LY9, LYAR, LYST, MACF1, MAD2L1, MALT1, MAP2K1, MAP2K3, MAP3K8, MAP4K1, MAPK1, MAPK13, MAPK1IP1L, MAPRE2, MARK2, MARK3, MASTL, MAT2B, MATK, MAX, MAZ, MBD4, MBIP, MBNL1, MBP, MCL1, MCM10, MCM2, MCM3, MCM4, MCM5, MCM6, MCM7, MCM8, MCOLN2, MCTP2, MCUB, MED10, MED17, MED21, MED28, MED30, MED4, MEI1, MELK, METRNL, METTL15, METTL17, METTL4, METTL8, METTL9, MFAP1, MFNG, MFSD6, MFSD8, MIB2, MICAL2, MIDEAS, MIER1, MIF4GD, MIS18BP1, MITD1, MKI67, MLLT3, MMS22L, MND1, MOB4, MORF4L1, MORN3, MPDU1, MPHOSPH8, MPHOSPH9, MPRIP, MPZL3, MRFAP1L1, MRPL1, MRPL10, MRPS31, MS4A1, MSC, MSI2, MSL2, MT1F, MTF2, MTFP1, MTFR2, MTHFD1, MTHFD2, MTMR2, MTO1, MXD3, MYADM, MYB, MYBL1, MYBL2, MYCBP2, MYH9, MYL11, MYL12A, MYL12B, MYO1F, MYO1G, MYO7A, MYOM2, MZT2B, N4BP2, N4BP2L2, NAA16, NAA50, NAB1, NAF1, NAP1L1, NAP1L4, NAP1L5, NASP, NBL1, NCAPD2, NCAPD3, NCAPG, NCAPG2, NCAPH, NCK1, NCKAP1L, NCOR1, NCOR2, NCR1, NCR3, NDC80, NDE1, NDEL1, NDOR1, NDUFA9, NECAP2, NEDD1, NEFH, NEK2, NELL2, NEMP2, NFATC1, NFATC2, NFATC2IP, NFKB2, NGDN, NIBAN1, NIN, NIP7, NIPAL3, NIPBL, NKG7, NKTR, NLRC3, NLRC5, NMI, NOLC1, NOP53, NOP56, NOP58, NPAT, NPIPB5, NPM1, NPRL2, NR4A2, NRDC, NRF1, NSD1, NSD3, NSG1, NSMCE3, NT5C, NT5C3A, NUCLEOLIN, NUDT1, NUDT21, NUF2, NUP210, NUP35, NUP37, NUP88, NUP93, NUP98, NUSAP1, NUTF2, NXPE3, NXT1, OASL, OAZ1, ODF2, ODF2L, OGA, OIP5, ORAI1, ORC1, ORC6, ORMDL1, OSBPL7, OSBPL8, OTUD4, OTULIN, OTULINL, OXCT1, OXNAD1, P2RX5, P2RY11, PA2G4, PABPC1, PAFAH1B1, PANK2, PAPOLA, PAQR4, PARD6A, PARP15, PARP8, PARPBP, PARVG, PASK, PATL2, PAXX, PBK, PBX4, PBXIP1, PCBP2, PCED1B, PCLAF, PCM1, PCMT1, PCNA, PCNP, PCNX2, PCNX4, PCSK7, PDAP1, PDCD1, PDCD11, PDCD4, PDCD7, PDCL3, PDE3B, PDE4B, PDE4D, PDE7A, PFKP, PFN1, PGAM1, PGGHG, PGM2, PHF12, PHF19, PHF20, PHIP, PHTF1, PIF1, PIK3CD, PIK3CG, PIK3IP1, PIK3R1, PIM1, PIM3, PIMREG, PIP4K2A, PITPNC1, PITPNM1, PKM, PKMYT1, PLAAT4, PLCL2, PLEKHJ1, PLK1, PLK3, PLK4, PMAIP1, PMCH, PMF1, PNISR, PNN, PNPLA8, POC1B, POLA2, POLDIP3, POLE3, POLG, POLH, POLR1D, POLR1E, POLR2A, POLR2C, POLR2J3, POLR3E, POU2AF1, PPDPF, PPHLN1, PPIA, PPM1K, PPM1M, PPP1CA, PPP1CC, PPP1R12A, PPP1R14B, PPP1R16B, PPP1R18, PPP1R2, PPP1R7, PPP2CA, PPP2R2B, PPP2R5C, PPP3CC, PPP4C, PPP4R2, PPP4R3B, PPP5C, PPP6R1, PPWD1, PRC1, PRDM1, PRDM2, PREP, PRF1, PRIM1, PRKACB, PRKCB, PRKCH, PRKCQ, PRMT1, PRMT2, PRMT3, PRMT9, PRPF19, PRPF31, PRPF38B, PRPF8, PRR11, PRR14, PRR5L, PRRC2C, PSMA2, PSMA3, PSMB10, PSMB6, PSMB8, PSMB9, PSMC3, PSMC3IP, PSMD13, PSMD8, PSME1, PSMG2, PSPC1, PSRC1, PSTPIP1, PTGDR, PTGER2, PTGER4, PTK2B, PTMA, PTP4A2, PTPN1, PTPN11, PTPN2, PTPN22, PTPN4, PTPN6, PTPN7, PTPRC, PTPRN2, PTTG1, PVRIG, PYHIN1, QTMAN, RAB11B, RAB11FIP1, RAB1B, RAB27A, RAB37, RAB8A, RAB8B, RABEP1, RABGAP1L, RAC2, RACGAP1, RACK1, RAD51, RAD51AP1, RAD51C, RAD54L, RAD9A, RALGAPA1, RALY, RAN, RANBP1, RANGAP1, RANGRF, RAP1A, RAP1B, RASA2, RASA3, RASAL3, RASGEF1A, RASGRP1, RASSF1, RASSF5, RBBP4, RBBP6, RBL1, RBL2, RBM14, RBM15, RBM17, RBM22, RBM25, RBM33, RBM38, RBM39, RBM4, RBM48, RBM5, RBM6, RBM7, RBM8A, RBPJ, RBX1, RCAN3, RCC1L, RCSD1, RDM1, REC8, RECQL, REEP4, REEP5, REG4, REL, RELT, RESF1, RFC2, RFC3, RFC4, RFC5, RFTN1, RFWD3, RFX5, RFXAP, RGCC, RGL4, RGS1, RGS10, RGS13, RGS2, RGS4, RGS9, RHEBL1, RHOF, RHOG, RHOH, RIC8A, RINL, RIOX1, RIPK3, RIPOR2, RLF, RMI2, RMP64, RNASEH2C, RNF115, RNF125, RNF126, RNF138, RNF139, RNF145, RNF166, RNF167, RNF19A, RNF213, RNF216, RNF38, RNF4, RNMT, RNPS1, RORA, RPA1, RPA2, RPA3, RPAP2, RPIA, RPL10A, RPL11, RPL12, RPL13, RPL13A, RPL14, RPL15, RPL17, RPL18, RPL18A, RPL21, RPL22L1, RPL23A, RPL26, RPL27A, RPL28, RPL3, RPL31, RPL32, RPL34, RPL35A, RPL36, RPL36AL, RPL39L, RPL4, RPL41, RPL5, RPL6, RPL7L1, RPLP0, RPLP2, RPS10, RPS11, RPS13, RPS14, RPS15, RPS15A, RPS19, RPS2, RPS21, RPS24, RPS25, RPS26, RPS27, RPS27A, RPS28, RPS29, RPS3, RPS5, RPS6, RPS6KA1, RPS8, RPS9, RPSA, RRM1, RRM2, RSBN1, RSBN1L, RSL1D1, RSL24D1, RSRC2, RSRP1, RTF1, RUNX2, RUNX3, S100A4, S100A6, S1PR4, S1PR5, SAAL1, SACM1L, SAE1, SAFB, SAFB2, SAMD3, SAMD9, SAMD9L, SAMM50, SAMSN1, SAP18, SAP25, SAPCD2, SAR1A, SARAF, SARS2, SART3, SATB1, SAXO6, SBF1, SCAF11, SCML4, SDF2, SDR42E2, SELENOK, SELPLG, SEMA4D, SERPINB1, SERPINB9, SERTAD1, SET, SF1, SF3A2, SF3B2, SFI1, SFPQ, SFXN1, SGO1, SGO2, SGPP2, SH2D2A, SH2D3A, SH3BGRL3, SH3BP1, SHC4, SHCBP1, SHFL, SHISAL2A, SHKBP1, SHLD1, SIDT1, SIK3, SINHCAF, SIPA1L1, SIRAL2, SIRPG, SIT1, SIVA1, SKA1, SKA2, SKA3, SKAP1, SKIL, SLA, SLA2, SLAIN1, SLAMF1, SLAMF6, SLAMF7, SLBP, SLC16A7, SLC1A5, SLC25A12, SLC25A26, SLC25A3, SLC2A3, SLC35F2, SLC38A1, SLC3A2, SLC6A6, SLC71A1, SLC75A1, SLC7A1, SLC7A5, SLC7A6, SLC7A6OS, SLCO4A1, SLF1, SLFN11, SLFN12L, SLFN13, SLFN5, SLTM, SLU7, SMAD7, SMAP2, SMARCA2, SMARCA5, SMARCC1, SMC2, SMC3, SMC4, SMCHD1, SMDT1, SMG1, SMG6, SMIM43, SMN2, SNAI3, SNAP47, SNRNP200, SNRNP27, SNRNP70, SNRPA, SNRPA1, SNRPB, SNRPD2, SNRPG, SNRPN, SNX17, SNX20, SNX9, SOCS1, SOCS4, SON, SP100, SP110, SP140, SP140L, SP4, SPAG5, SPATA13, SPATA32, SPATA33, SPC24, SPC25, SPN, SPNS3, SPOCK2, SPTY2D1, SRGAP3, SRGN, SRI, SRRM1, SRRM2, SRRT, SRSF1, SRSF2, SRSF3, SRSF5, SRSF6, SRSF7, SRSF9, SS18, SS18L2, SSBP4, SSNA1, SSR2, SSRP1, ST3GAL5, ST6GALNAC6, ST8SIA4, STAMBPL1, STAP1, STARD7, STAT3, STAT4, STAT5A, STAT5B, STIL, STIM1, STING1, STIP1, STK10, STK17A, STK17B, STK39, STK4, STMN1, STMN3, STRAP, STX11, SUB1, SUCLA2, SUMO2, SUMO4, SUN2, SUPT16H, SUPT3H, SURF4, SUSD3, SUZ12, SYF2, SYNE1, SYNE2, SYNE3, SYNRG, SYT11, SYTL1, SYTL2, SYTL3, TACC3, TADA3, TAF1D, TAF3, TAF5, TAF7, TAGAP, TANK, TAP1, TAP2, TAPBP, TARS3, TBC1D10B, TBC1D10C, TBC1D15, TBC1D4, TBCC, TBPL1, TBX21, TC2N, TCAF2, TCF19, TCF25, TCF7, TCOF1, TDP1, TEDC1, TENT5C, TERF2IP, TESC, TESPA1, TFAM, TFDP1, TFEB, TGFB1, TGIF1, TGIF2, TGS1, THEMIS, THG1L, THOC1, THOC5, THOP1, THRAP3, THUMPD2, TIAL1, TIGD1, TIGIT, TIMD4, TIMELESS, TIPRL, TK1, TLE3, TLE4, TLE5, TLN1, TMA7, TMC6, TMC8, TMEM120B, TMEM154, TMEM156, TMEM165, TMEM170A, TMEM181, TMEM200A, TMEM216, TMEM243, TMEM248, TMEM50A, TMEM71, TMEM9B, TMF1, TMIGD2, TMPO, TMSB10, TMX1, TNFAIP3, TNFAIP8, TNFRSF13C, TNFRSF1B, TNFRSF25, TNFRSF9, TNFSF14, TNFSF4, TNFSF8, TNFSF9, TNIK, TNIP3, TNRC6B, TNS3, TOGARAM2, TOMM22, TOMM5, TOP2A, TOP2B, TOPORS, TOR1AIP1, TOX, TOX2, TP53BP1, TP53RK, TP73, TPI1, TPM3, TPM4, TPP2, TPRG1, TPX2, TRA2A, TRA2B, TRABD, TRAF1, TRAF3, TRAF3IP3, TRAF5, TRANK1, TRAPPC1, TRAPPC10, TRAPPC6B, TRAT1, TRERF1, TRIM13, TRIM22, TRIM26, TRIM52, TRIM59, TRIP13, TRMO, TSC22D4, TSEN54, TSLIG2, TSPAN14, TSPAN32, TSPAN5, TSPO, TSPYL1, TTC19, TTC39B, TTF1, TTF2, TTK, TTN, TUBA1A, TUBA4A, TUBB, TUBB4B, TULP3, TVP23C, TXK, TYMS, UBAC2, UBAP1, UBASH3A, UBASH3B, UBB, UBC, UBE2B, UBE2C, UBE2D3, UBE2G1, UBE2L6, UBE2N, UBE2S, UBE2T, UBR1, UBXN1, UCHL5, UCP2, UFC1, UHRF1, UHRF2, ULBP2, UNC13D, UQCC4, URM1, USP15, USP16, USP20, USP3, USP36, USP39, USP48, USP5, USP8, UTP11, UTS2, VAMP1, VAMP2, VAV1, VAV3, VCF1, VCP, VCPKMT, VDAC3, VILL, VPS26A, VPS37B, VPS4B, VRK1, VTI1A, WAPL, WBP11, WDHD1, WDR1, WDR46, WDR54, WDR74, WDR76, WDR83OS, WHRN, WIPF1, WNK1, WNT10A, WRAP53, XAB2, XCL1, XCL2, XRCC1, XRCC6, YDJC, YEATS4, YIPF5, YPEL1, YPEL5, YWHAB, YWHAZ, ZAP70, ZBED2, ZBED4, ZBP1, ZBTB1, ZBTB25, ZBTB32, ZBTB35, ZC3H12A, ZC3H12D, ZC3H13, ZC3H15, ZC3H18, ZC3H7A, ZC3HAV1, ZCCHC17, ZCCHC8, ZDBF2, ZDHHC13, ZEB2, ZFP36, ZFP36L2, ZFP82, ZFYVE28, ZMYM2, ZMYM5, ZNF101, ZNF107, ZNF14, ZNF184, ZNF222, ZNF266, ZNF267, ZNF273, ZNF276, ZNF296, ZNF326, ZNF331, ZNF335, ZNF394, ZNF410, ZNF430, ZNF45, ZNF461, ZNF506, ZNF549, ZNF600, ZNF644, ZNF683, ZNF684, ZNF699, ZNF701, ZNF708, ZNF773, ZNF79, ZNF791, ZNF80, ZNF800, ZNF831, ZNF836, ZNF845, ZNF880, ZNF92, ZNFX1, ZNHIT3, ZWILCH, ZWINT
